Gene lists read by software from the paper's tables and supplementary files (Rummagene). Names were converted to human gene symbols, whatever the organism studied; row order is not kept.

Genes (23): ACO2, AHCY, ATP5F1B, CALR, CCT6A, CLU, DDX5, DHX9, EIF4A1, HSP90AB1, HSPA8, KRT9, LCP1, LDHA, MACROH2A1, PARP1, POSTN, PSME1, PSME2, PYCARD, SOD2, XRCC5, XRCC6
Column: pcmr0027-1106.nxml--Gene_name
Caption: four proteins (ATP synthase subunit β, ATP-dependent RNA helicase DDX5, periostin, and T-complex protein **1**)  Summary of SRM measurements from 33 AJCC stage III melanoma samplesPOSTNHSP90AB1PARP1HSPA8DDX5EIF4A1AHCYXRCC6XRCC5LDHADHX9ACO2CCT6AATP5BKRT9CALRPSME2SOD2CLUPSME1H2AFYLCP1PYCARD

Genes (13): ACTN4, ANXA2, CALR, COL1A1, ESD, GAPDH, GSTP1, HSP90B1, PGK1, PKM, PPIA, TBCA, UQCRC2
Column: pcmr0027-1106-SD5.doc-2-Gene_name
Caption: Clinico-pathologic characteristics of 33 AJCC stage III melanoma patients and their tumors.Table S2. Melanoma patient demographics, pathology, lymph node recurrence and survival parameters.Table S3. Differentially abundant proteins between poor and good prognosis AJCC stage IIIc melanoma patients identified using DIGE.Table S4. Summary of iTRAQ 2DLC-MS/MS analyses (number of peptides, proteins, percentage of spectra matched).Table S5. Reproducibility of iTRAQ 2DLC-MS/MS experiments.Table S7. Differentially abundant proteins between good and poor prognosis AJCC stage IIIc melanoma patients identified using iTRAQ and 2DLC-MS/MS.Table S8. Top ranking pathway maps and process networks associated with proteins differentially abundant between poor and good prognosis melanoma patients, based on GeneGo™ and MetaCore™ database analysis.Table S9. Parameters (Q1, Q3, DP and CE) for SRM assays

Genes (45): ACO2, AHCY, AHNAK, ANXA1, C3, CALR, CCT2, CCT7, COL1A1, DDT, DHX9, EFHD2, EIF4A1, FBL, GGH, GSTO1, HNRNPK, HNRNPU, HP, HPX, HSP90AB1, HSPA8, LDHA, LDHB, LUM, MDH2, MSN, MTX2, MYH10, NONO, P4HB, PARK7, PARP1, PEA15, PRDX3, PRKAR1A, PRKCSH, PTRH2, RAN, RPS3, SERPINA1, SUB1, TF, XRCC5, XRCC6
Column: pcmr0027-1106-SD5.doc-5-Gene_name

Genes (28): AIF1, C1QBP, CLU, COTL1, CYCS, HINT2, INF2, KRT9, LAP3, LCP1, LSP1, MACROH2A1, MARCKS, MYL12A, PSME1, PSME2, PYCARD, S100A11, SERPINE2, SH3BGRL, SOD2, STAT1, TAGLN2, TAPBP, TNC, TYMP, WARS1, YWHAZ
Column: pcmr0027-1106-SD5.doc-6-Gene_name

Paper: PMC4285183
